Paper: PMC8631747
Gene lists read by software from the paper's tables and supplementary files (Rummagene). Names were converted to human gene symbols, whatever the organism studied; row order is not kept.

Column: fcell-09-722953.nxml--Genes
Caption: the SYBR Green reagent (Roche) using the following human and rat primers listed in **Tables 1**  Primers used for the amplification of human transcripts by real-time quantitative PCRGAPDHCDKN1A (p21)CDKN2A (p16INK4A)P53mTORHGFEGFIGF1VEGFTGF-β1FGF2IL-6IL-8
Genes (8): GAPDH, IL6, EGF, FGF2, VEGFA, HGF, TP53, IGF1
